Paper: PMC9208539
Source: Rummagene, which extracts columns of genes from supplementary tables. Genes are given as human symbols even where the study used another organism, and not in the table's order.

Column: 41598_2022_14035_MOESM5_ESM.xlsx-Hoja1-ABCB1
Caption: of severe COVID-19, we used a candidate virtual gene panel summarized in Supplementary Table **4**  Supplementary Table 4
Genes (856): IRAK4 IRF4 SLAMF1 NOTCH4 CYBC1 MRTFA PLEKHM1 IL12RB1 CCL7 CRP IKBKB ACD IRAK3 NEUROG3 CYBB SH3KBP1 SLC39A7 ETS1 INO80 IRAK2 ITGAL CLEC7A CD80 FAS POLD2 HLA-G HBEGF SPINK5 SEC23B TNFSF12 VMA12 GALNT2 C6 MAP3K8 ABO OASL MMP9 ITCH USB1 KIAA0319L PIGS B4GALNT1 SAMD9L MPL NOP10 SLC6A20 IFITM3 ALG8 GINS1 IL4 LRCH1 IFNA5 TNF CD244 POMT1 XIAP CASP4 ST3GAL3 CORO1A CFI LGALS9 INPP5D TNFRSF9 THBD NBN MTHFD1 IFNA14 IL17RA TNFRSF4 CD44 ICOSLG MYO5B AKT1 FYB1 NLRP1 TNFRSF13B BCL2 PDGFRB ORAI1 MSH6 DKC1 PIGA EFL1 PIGW CCL17 OSM ACP5 RSAD2 IL1R1 DNMT3B CD28 CSF2RA RNF31 SAMD9 RNF168 RFWD3 CD5 SLC35A1 DOLK POMGNT2 TP53 NFKB1 ISG15 OTULIN ZBTB24 ALG11 CHST3 SKIC2 SLC46A1 MYD88 CCR9 CARD11 BCL3 CFP IKBKG PF4 RIPK3 TLR8 ACTB AP3D1 POMK TRAF6 PIGV NFKBIA NR0B1 RNASEH2A RNASEH2C NOD1 TNFRSF11A CCL3 MASP2 DPM3 MAVS IRF9 IFITM2 IL21R CD27 CARMIL2 MYH9 FCN1 PMM2 FOS TLR9 DOCK2 WDR1 ALG9 CD247 TICAM2 MS4A1 SHC1 PDCD1 IL24 NLRC5 STT3A POLD1 CFD IL17RE ALG14 SOCS2 STAT2 PRKCD PEPD IFI6 TRAF3IP2 C1QB TRIM25 CFHR5 SYK CDC42 MYSM1 LDLR CASP3 IL7 USP18 CCL5 FANCC IFNA16 IL1B CTLA4 EXT2 NRP1 IL25 CASP10 IFNGR2 C8A TNFSF13B TCN2 GZMB G6PD FASLG CSF3R C3 IFNL2 IFIT3 LAT TNFSF11 JAK3 ALPI HPS6 FOXN1 RPSA ICAM5 MAPK1 STAT6 COG8 RIPK2 PTPN11 IL3RA TNIP1 PTX3 IL2RB CXCR5 PLAT C1S CD19 CCL8 B2M PIK3CD CD1D PSTPIP1 MAP3K7 RBCK1 TLR1 ADAM17 CD59 SLC35A2 ACE2 TNFRSF10B FCGR3A IL12B COG1 RTEL1 CLPB IL20RB PMS2 NFAT5 CXCR6 HTRA2 SP1 KDM6A TLR5 IL15 MBL2 ERBB2 GNE HLA-DPB1 GATA2 IL6 TANK TCF3 PGM3 ERCC6L2 CXCL16 PIGT TMC6 HLA-A ARPC1B FANCA MVK TLR4 DNASE2 CCL2 LTA STXBP2 COG4 MCM4 RAG1 HYOU1 CD4 ALG3 CYBA SELL PRF1 PAX1 IFNW1 CXCL2 CTC1 CSF1R IDO1 HMOX1 NLRP12 MX1 IFNGR1 RECQL4 HAVCR2 IFNA8 IL10RB IFNAR1 SLC39A8 ITGAX TMEM165 XCL1 OAS2 RFT1 TNFRSF10A SLC29A3 TLR10 SPINT2 PYCARD EOGT DNAJC21 ADA2 IL12RB2 IL12A FOXP3 CD81 BACH2 IKZF3 SOCS3 BLM NHEJ1 SELP TNFSF14 CFTR JAGN1 MPDU1 AIRE DICER1 IL22RA1 CCL22 GATA1 IFNL3 C8B IFNA2 CD8A LARGE1 MSN FANCM IFNL4 KDR RAD51C TYK2 NCF4 FCHO1 DHX58 IRF7 STX11 IGLL1 VEGFB DPAGT1 STAT5B IL9 CCR5 TRAF1 NLRC4 RIGI CD40LG RAC2 CFHR3 POMGNT1 PSENEN PTAFR ELANE SSR4 FANCF IL7R IL36RN KLF2 HELLS TBK1 RXYLT1 TNFSF4 HLA-B IFNG ZNF341 LRBA PTPN6 IL17F STN1 IL19 SPIB IFNA10 TRAF5 B4GALT1 CD40 SERPINE1 EXTL3 TERT CEBPE IL15RA CASP8 ERCC4 B3GALT6 PIAS2 HLA-E IL5 PIK3CG IFNE FERMT1 POLR3A TGFBI IL1RN ALG1 TNFSF10 IRF5 PIAS1 C4B MAGT1 FCGR2A IL13RA1 POLR3C TUSC3 EGFR PLAU CHST14 CCL21 AGT CCR3 VPS45 OAS3 TRAF3 CFB PGAP2 IL2RA OAS1 IL6ST KIT TLR3 FADD FYCO1 PRKRA TIRAP CCR7 ATM EBI3 DPM2 HCK IL6R ATP6AP1 CXCR4 DEF6 B3GLCT RELB BLK PDGFRA SIRT1 SERPING1 CCL11 STAT3 CCL20 PELI1 COPA UNG CXCR3 CD74 CXCL10 C1R GALNT3 IFI44 ITGAM XYLT2 HIF1A STK4 PSEN1 PLAAT4 WAS TAPBP SH2D1A FCN3 IFIT2 HNF1A CD70 CXCL8 PGM1 RNASEH2B ADA XCR1 TSLP EIF2AK2 NFATC2 CD14 NLRP3 ZBP1 RNASEL KITLG PGAP3 TRNT1 CCL19 TIE1 TAP1 NCF1 ITGB3 RFXAP CISH ERBIN IRF2 CCHCR1 IL18BP NSMCE3 CHSY1 IL1A FANCE COG5 ITGB2 CEBPA IFNA6 CDCA7 CFHR4 CARD9 TMC8 SLC37A4 FKTN ALG12 BCL6 SOCS1 CD79B C9 NCOR2 CXCL9 IFIT1 IFITM1 FKRP NCF2 IFI35 BST2 MGAT2 ICOS PLG TOP2B IFNA1 C8G IFI16 IL22RA2 ICAM3 ITPKC NGLY1 IL17RB FANCI IFNA17 COG6 VEGFD GATA3 XYLT1 CD68 RIPK1 NFKB2 IL4R TTC7A CD86 FCGR1A DCLRE1C UNC13D TNFSF13 CD69 TINF2 TGFBR2 IFNLR1 MAP3K14 HLA-DRB1 SLC7A7 RELA FANCG FANCL CCR6 LIG4 MAN2B1 SPI1 IL23R TLR2 LCP2 NOD2 BLNK CIB1 BATF TFRC C5 MAD2L2 ITGAV TRIM21 CCBE1 IL27 MAN1B1 CD79A CXCR2 DPP9 TBX1 CFHR2 AIM2 KMT2D PIK3CA B3GAT3 PGF MUC5B ATP6V0A2 VPS13B TCIRG1 FPR2 C7 LPIN2 DPM1 IFNA21 ST3GAL5 CD1C DNASE1L3 IL22 SLC35D1 TNFRSF1B FAT4 TEK TRAPPC11 PTPN2 DCLRE1B IL26 PSMB8 CXCL13 CSF2 ACE IFNA7 LIG1 MPO CTPS1 TPP2 CEBPB C2 CLCN7 CHUK CD83 FPR1 PRDM1 PIK3R1 IFNA4 DAG1 GRB2 HAX1 LY9 FN1 FCGR2B F12 BIRC2 BIRC3 EP300 XKR6 TICAM1 CRPPA CCL4 C4A STAT5A SMAD4 HAVCR1 APOA1 GMPPB HRG IL27RA PRKCQ PTGS2 WIPF1 TGFB1 IL3 TAP2 SP110 IFNL1 CR1 POLR3F DPP4 UBE2T AP1S3 CCL18 CD3G CSF3 FCSK FLT3 IL18 FERMT3 CXCL1 TRAF2 EPG5 IFNA13 GFPT1 POMP CXCL11 TRAT1 VMA22 HPS4 COG7 IKBKE RUNX3 SNX10 RHOH LTB LEP IKZF1 CFH MPI IRF3 SLC9A3 TRADD IL17A IRF1 PIGL AK2 IFNK PDCD1LG2 AP3B1 CASP1 VAV1 IFNAR2 RFXANK UNC119 PALB2 FUT8 FANCD2 FYN TMPRSS2 NBAS SRP72 IL2 JUN REL DBR1 UNC93B1 TNFRSF1A CD2 ITK SRP54 ARHGEF1 STAT1 OSTM1 B4GALT7 GORAB IL23A AICDA SMARCAL1 GFI1 RFX5 TYROBP HDAC6 IL2RG CHD7 CD8B SKIC3 CD33 MALT1 CSF2RB LYN POLE RORC NPHS1 B3GALNT2 CD274 VEGFA NFE2L2 SRD5A3 CD55 FANCB IRF8 IL13 IRAK1 BCL10 NCSTN CD3D RANBP2 SRC BRIP1 IL17B MOGS FLT1 CTSC CIITA KMT2A TGFBR1 PIGM STING1 SLC35C1 IL17RC CCR2 ICAM1 LYST CFLAR IRF2BP2 TNFAIP3 PTPN22 TBX21 CFHR1 NHP2 PIGN PRKDC RAG2 TRIM22 RAB27A C1QA EXT1 IL10RA CD209 THBS1 LAMTOR2 STIM1 SEMA3E TLR7 THSD7A PIGO PARN PTPRC HLA-C SBDS XRCC2 JAK2 LCK SEC61A1 LY96 CR2 SGPL1 SSR3 STAT4 HPS1 CCRL2 IL9R CSGALNACT1 ALG6 G6PC3 SIGIRR SLC26A3 CBL CHST6 GBP1 IFIH1 POLE2 PLCG2 CD38 PSMG2 TLR6 PLAUR CD3E RAD51 NOS2 POLA1 SPPL2A IGF1 IL17C NFATC1 MYC FAAP24 DOCK8 PNP CSF1 IL10 MEFV GMPPA RASGRP1 SLX4 CARD14 BCL11B SAMHD1 SMARCD2 C1QC WRAP53 ADAR CD46 CCR1 JAK1 TNFRSF13C APOL1 IL21 VCAM1 POMT2 BTK ZAP70

Column: 41598_2022_14035_MOESM3_ESM.xlsx-Hoja1-Symbol
Caption: We have detected 44 different variants of interest located in 4**2**  Supplementary Table 2
Genes (42): TLR7 PLAU PIK3CD TEK PLCG2 FCN3 MOGS MYO5B POLR3C HAVCR2 FASLG MPI SRD5A3 RECQL4 SLC37A4 MSH6 EP300 ITGB3 TLR8 FANCD2 STING1 SLC9A3 STAT3 VMA12 POLD1 TLR4 IL17RC G6PD LDLR SLX4 PTPN11 FN1 RNASEL CFI G6PC3 NPHS1 FKRP NFKB1 PDGFRA CARD11 CHD7 NFATC1

Column: 41598_2022_14035_MOESM4_ESM.xlsx-Hoja1-CARD11
Caption: A network analysis, including genes with candidate variants (Supplementary Table **3**)  Supplementary Table 3
Genes (41): TLR7 PLAU TEK STAT3 SLX4 FN1 CFI RECQL4 MYO5B SLC37A4 PIK3CD CHD7 PLCG2 STING1 POLD1 MSH6 TLR8 RNASEL FKRP NFKB1 IL17RC FCN3 SLC9A3 EP300 VMA12 SRD5A3 HAVCR2 NFATC1 MPI NPHS1 G6PD TLR4 FANCD2 PDGFRA PTPN11 LDLR ITGB3 MOGS G6PC3 POLR3C FASLG

Column: 41598_2022_Article_14035.nxml--Gene
Caption: We have detected 44 different variants of interest located in 4**2**  List of filtered candidate variants identified in our cohort of COVID-19 patientsPLAUNPHS1G6PDp.Pro77Leup.Ser755CysCARD11PDGFRAp.Arg382TrpFANCD2p.?p.Pro89Serp.Ala1281AlaPOLR3CFN1p.Glu295Asnfs*10p.Ala127*IL17RCSRD5A3p.Asn270HisPLCG2G6PC3p.Gly375Argp.Arg981TrpNFATC1TMEM199RECQL4MSH6TLR7EP300p.Gly339CysNFKB1CFIp.Ala606ThrRNASELFASLGp.Ile97MetSLX4p.Met659ThrPTPN11STING1CHD7p.Gln786ArgITGB3
Genes (27): RECQL4 CARD11 NFKB1 IL17RC G6PD SLX4 PDGFRA G6PC3 NFATC1 CFI PTPN11 FASLG PLAU FANCD2 PLCG2 VMA12 NPHS1 ITGB3 MSH6 STING1 TLR7 POLR3C FN1 SRD5A3 EP300 CHD7 RNASEL
